Source: Rummagene, which extracts columns of genes from supplementary tables. Genes are given as human symbols even where the study used another organism, and not in the table's order.

Genes (21): ALAS2, AMER1, APEX2, ARHGEF9, AWAT2, FOXR2, GNL3L, HEPH, IGBP1, LAS1L, MAGED2, MAGEH1, NALF2, OTUD6A, P2RY4, PAGE2B, PJA1, SPIN3, TSR2, USP51, VSIG4
Column: pone.0186721.s022.xlsx-S7_Table-Unnamed_1
Caption: 26 European pigs obtained from NCBI (16 Duroc, seven Landrace, and three Yorkshire pigs) (**S7 Table**)  Genes with missense SNPs and Fst > 0.8 within the differentiated 12 Mb region identified by the SCPG vs NCPG comparison.(XLSX)  Click here for additional data file

Genes (351): AADAT, ABCD2, ABCF3, ACER2, ACTL8, ADAMTS15, ADAMTS20, ADAT2, ADGRF5, ADGRL2, ADRA2A, AEBP2, AGPAT5, AHI1, ALCAM, ANGPT1, ANKRD23, APBB2, API5, ARHGAP42, ARHGEF26, ARID2, ATG7, ATP13A5, ATP23, ATP6V0A4, ATP6V1C1, B3GALT1, BARD1, BATF2, BMPR1B, BMPR2, BNIPL, BRINP3, C8A, CA13, CA4, CA6, CA8, CACNA2D1, CALCOCO2, CASP12, CAST, CBLN2, CCNH, CCR8, CDC42SE2, CDH12, CDH17, CDH18, CDK13, CDK5RAP1, CDKN3, CDNF, CELF4, CEP295, CEP55, CHD2, CHODL, CHST12, CHST4, CLVS2, CMKLR1, CNIH3, CNTN5, COA6, COL28A1, COQ8A, CPO, CSGALNACT1, CSNK1G3, CTSC, CYBRD1, DARS2, DCDC2C, DDX18, DENND11, DERL1, DHRS4, DHX35, DHX40, DHX9, DKK1, DKK2, DLEU7, DMRTA2, DPP10, DRD2, DTWD1, DUSP4, EEA1, EEF2, EFHB, EFHD1, EIF3D, EIF4E, ELAPOR1, EMX2, EPB41L3, EPCAM, EPHB3, ERCC6L2, ETS1, FAM161A, FAM170A, FAM174A, FAM181B, FANCD2, FAR2, FBXL7, FBXO2, FBXO7, FGF1, FJX1, FLRT2, FLT3, FOXA2, FOXP2, FRG1, FSHB, FUCA2, FYB1, FZD4, GALC, GALNT18, GBF1, GCM1, GCNT3, GCNT7, GDPD1, GGH, GHITM, GK2, GK5, GNPDA1, GPHA2, GPR180, GPR37, GPRIN3, GRIP1, GRM7, HACE1, HDAC2, HDGFL1, HEBP2, HHAT, HOMER1, HS6ST1, HSPA9, ICA1L, IKZF2, IL12B, INHBA, INTS2, INTS8, IPO5, IZUMO3, JAG1, JARID2, JPH1, KANSL1, KDM8, KL, KLF6, KLF7, KPRP, KRAS, KRT10, KRT3, LACTBL1, LAMC1, LARP4, LARP7, LIG4, LMO3, LRATD2, LRRC4C, LTF, LYPD6B, LYSMD3, MAGI3, MAL2, MBOAT4, MC3R, MCOLN2, ME3, MELTF, MIX23, MLF1, MMP16, MPP7, MS4A2, MYLIP, MYO10, MYO5A, N4BP1, NAGLU, NCEH1, NCOA1, NDUFS4, NELL2, NIN, NIPBL, NOL3, NOP58, NOVA1, NPSR1, NR2F2, NSUN3, NTNG1, NUDCD2, NUDT12, NXPH1, OMA1, OR11L1, OR52K2, ORC5, OXNAD1, PAN3, PARVB, PCDH15, PCDH7, PDCD4, PDCD5, PDLIM5, PIK3C3, PIK3R4, PINK1, PIWIL2, PKIA, PLCB4, PLCL2, PLPP3, POLR3A, POU2AF1, PPIA, PPP1R3G, PROX2, PSAT1, PTGER3, PTPN13, RAB20, RAG2, RAI14, RALB, RBM26, RCCD1, REEP5, RFPL4B, RFX4, RGS17, RGS21, RMND1, RNF180, RORA, RPE65, RPL37A, RSPO3, SACS, SALL1, SAMD3, SAXO2, SBDS, SCAF4, SCGN, SEC23A, SERPINB8, SETD4, SFRP1, SI, SIX2, SKAP1, SLC16A6, SLC16A7, SLC25A36, SLC35F3, SLC35G2, SLC41A2, SLC7A13, SLC9A2, SLF1, SLITRK1, SLITRK5, SNAP91, SNRNP40, SNTN, SORCS1, SORCS3, SPAG17, SPAG6, SPCS3, SPRY2, SPTB, SRSF11, SSR2, ST6GAL2, STIM2, STN1, STX11, STXBP6, SUB1, SUCLG1, SYBU, SYNPR, SYT13, SYT14, TARBP1, TBC1D32, TBL1XR1, TBX2, TBXAS1, TDRD6, TENM2, TFAP2D, TGFB2, THNSL1, TIPRL, TLK1, TMEM114, TMEM144, TMEM154, TMEM229A, TMPRSS15, TMPRSS4, TMTC3, TMX1, TNFAIP8, TNS3, TOX, TPST1, TRHDE, TRIM36, TRPC6, TTC17, TTLL6, TUT7, TWF1, UNC5D, VCF1, WLS, WSB1, XRCC4, ZFYVE9, ZIC1, ZIC4, ZNF207, ZNF268, ZNF503, ZNF608, ZNF662, ZNF804B
Column: pone.0186721.s024.xlsx-S9_Table-Unnamed_7
Caption: For 638 differentiated deletion loci in TPG vs. DPG (S14 Fig and **S9 Table**)  Location of the top 5% of significant deletion sites of TPG vs. DPG.(XLSX)  Click here for additional data file

Genes (47): ALAS2, AMER1, APEX2, AR, ARHGEF9, ARR3, AWAT2, CXorf65, DGAT2L6, DLG3, EDA, FGD1, FOXO4, FOXR2, GDPD2, GJB1, GNL3L, HEPH, IGBP1, IL2RG, KIF4A, KLF8, LAS1L, MAGED2, MAGEH1, MED12, MSN, NALF2, OPHN1, OTUD6A, P2RY4, PAGE2B, PDZD11, PFKFB1, PJA1, SLC7A3, SNX12, SPIN2B, SPIN3, STARD8, TEX11, TSR2, USP51, VSIG4, ZC3H12B, ZC4H2, ZMYM3
Column: pone.0186721.s021.xlsx-S6_Table-Unnamed_4
Caption: region was found to be from 53 to 65 Mb, which comprises 75 genes (**S6 Table**)  Genes inside of the differentiated 12 Mb on X chromosome identified by the SCPG vs. NCPG comparison.(XLSX)  Click here for additional data file

Genes (385): AADAT, ABHD6, ABLIM1, ACAA2, ACAT1, ACTRT3, ACVR2A, ADAMTS15, ADAMTS16, ADAMTS20, ADAMTS5, ADAMTS6, AFG2B, AGA, AGFG2, AIFM2, AKR1B1, AMIGO2, ANKRD13C, ANKRD7, ANXA1, ANXA10, API5, ARFGEF2, ARHGAP11A, ARHGAP42, ARID5B, ARL4C, ARL6, ARRDC4, ASPM, ATP5PD, ATP6V1H, ATP9A, ATRNL1, ATXN7L1, AZIN1, B3GLCT, BCL11A, BLVRA, BMPER, BTG4, C1D, C1orf141, CA8, CALB1, CALU, CBFA2T3, CBLN2, CCDC88C, CCDC93, CCN6, CCPG1, CCSER2, CCT8L2, CD53, CDH6, CENPE, CENPF, CEP162, CEP89, CHODL, CISD2, CLDN17, CLEC3A, CLINT1, CNNM1, CNTN3, COA6, COQ8A, CPEB2, CPXM2, CRLS1, CXCL12, CXCR4, CYBRD1, CYP51A1, CYRIA, CYTH4, DCAF7, DCSTAMP, DESI2, DHRS4, DLG5, DNAJB4, DNAJC1, DOP1A, DPP10, DPYD, DRC8, DRGX, DZIP1L, E2F8, ECHDC2, EFCAB13, EFHB, EFNB2, ELL2, EPM2A, ESRP1, FAM131B, FAM178B, FAM180A, FAM89A, FANCD2, FANK1, FAT1, FBXO8, FLRT2, FN1, FOXA1, FSD2, FSHR, FTMT, FZD10, G3BP1, GALNT18, GAS2L3, GASK1A, GBF1, GDF9, GHITM, GIN1, GLP1R, GLRA1, GMDS, GPAM, GPHN, GPR6, GRB14, GRM6, GRM7, GSKIP, GUCY1A2, GYS2, HAO1, HARS2, HAUS1, HELB, HFM1, HIP1, HNMT, HPDL, HSDL2, HTR1F, HTR7, IFNE, IGFBP7, IGSF3, IKZF2, IL1R2, IL26, IL33, INTS6, INVS, IQUB, ISL1, JARID2, JPH1, KANSL1L, KBTBD2, KCNG1, KCNK13, KLF4, KLHDC7A, KLHL3, KLHL8, KRR1, KYNU, LAMB1, LARP4, LARP7, LBH, LCA5, LCP1, LDLRAD4, LIPM, LRATD2, LRCH1, LRIG1, LRR1, LRRC19, LRRFIP2, LRRTM4, MAGI1, MAN1A2, MAN2A1, MAP2K6, MASTL, MCMBP, ME2, MED7, MEMO1, METTL8, MINPP1, MKI67, MKX, MMAA, MMP16, MMRN1, MRPL15, MTMR2, MTX2, MYC, MYCBP2, NCEH1, NCOA7, NCS1, NDUFAF7, NEFL, NGB, NIBAN1, NNT, NOL3, NOVA1, NOX4, NR2F2, NR6A1, NTNG1, NUDCD3, NUP214, ODR4, OPRK1, OR1I1, OR5AK2, OR6M1, ORC5, OSBPL10, OTOG, OTULINL, PAM, PANX1, PARM1, PARP11, PARVA, PCBP1, PCDH15, PCDH7, PCDH8, PCSK7, PCYOX1, PDCD5, PDLIM5, PDP1, PDZRN4, PEBP4, PECAM1, PEX2, PHACTR1, PHETA1, PHLDA1, PHTF1, PIK3AP1, PIK3C3, PITPNC1, PITX2, PKD2, PLAA, PLAT, PLCB4, POLL, POU2AF1, PPFIA2, PRDX1, PRELID2, PRKDC, PTGER3, PYM1, QDPR, RALB, RAPGEF4, RASGEF1B, RASGRP3, RAVER2, RBBP5, RETREG1, RGS17, RHAG, RILPL2, RND3, RNF214, RPL10, RPL37A, RPS12, RSL24D1, RWDD2A, SALL1, SAV1, SCN3A, SCN8A, SDHAF3, SEC23A, SEMA6A, SERPINB8, SFT2D2, SFXN4, SGSM3, SH2B2, SH3GL3, SLAIN2, SLC12A2, SLC16A7, SLC16A9, SLC25A4, SLC28A3, SLC44A5, SLCO4C1, SLCO6A1, SLITRK1, SLITRK5, SMAD6, SNX16, SORCS1, SORCS3, SPAG6, SPATA46, SPATA6, SPEF2, SPRED2, SPRYD7, ST6GAL2, STARD4, STIM2, STK35, STOX1, STT3B, STXBP1, STXBP6, SUCLG1, SULT1C3, SVEP1, SYNPR, SYNRG, TAB2, TAFA1, TANC2, TARBP1, TBC1D22A, TCERG1, TEK, TENT4A, TET3, TEX10, TEX36, TFAP2A, TFAP2C, THRB, TIPRL, TLK1, TMEFF2, TMEM248, TMEM33, TMEM74, TMOD4, TMX3, TNFRSF17, TNFSF11, TPBG, TPD52L3, TRAM1, TRAPPC9, TSHZ2, TTC6, UBE2H, UBE2J1, UBXN4, UNC5D, VAT1L, VGLL4, VIT, VSTM5, WT1, XPNPEP1, XRCC4, ZBTB44, ZFAND2A, ZFHX4, ZFP1, ZFP42, ZFP64, ZMYM4, ZNF133, ZNF217, ZNF334, ZNF784
Column: pone.0186721.s026.xlsx-S11_Table-Unnamed_7
Caption: We investigated the differentiated loci between SCPG and NCPG as well (**S11 Table**)  Location of the top 5% of significant deletion sites of SCPG vs. NCPG.(XLSX)  Click here for additional data file

Paper: PMC5655481
